Source: Rummagene, which extracts columns of genes from supplementary tables. Genes are given as human symbols even where the study used another organism, and not in the table's order.

Genes (7): G6PD, GAPDH, HK2, LDHA, PFKM, PKM, SLC2A1
Column: ijmcm-13-029.nxml-Table_1-Gene_names

Paper: PMC11329934
